Paper: PMC8566729 (part 8 of 8)
Gene lists read by software from the paper's tables and supplementary files (Rummagene). Names were converted to human gene symbols, whatever the organism studied; row order is not kept.

Column: Table_7.xlsx-hsa-miR-484-75_Autism_risk_genes_in_brain
Caption: microRNAs that have the greatest number of validated ASD risk gene targets (Table 1, **Supplementary Materials 7**)  Click here for additional data file
Genes (75): CAPRIN1, PER1, UBL7, XRCC6, DHX30, APP, CECR2, ELP2, SET, MSL3, CADM1, DIP2A, TOP1, MYO9B, ADA, AGO4, MYH9, TAOK2, HNRNPH2, HCFC1, SRPRA, UTRN, SETD1B, YWHAE, KIF21B, HUWE1, TBX1, FGFBP3, MED12L, KMT2A, KLC2, ACTB, NCOR1, PHB1, GTF2I, HNRNPK, HOMER1, YY1, CYFIP1, CCNK, LDLR, ILF2, AGO1, EHMT1, DCTN5, HIVEP2, GIGYF1, DST, KMT2C, TRAF7, TET2, HMGN1, KDM5C, MBOAT7, TNRC6B, AHDC1, BRD4, EXOC6B, WAC, MTR, NPAS2, SLC6A8, WDR26, ATP1A1, SKI, EXOC5, CLN8, SLC7A5, UBR5, HDLBP, SRCAP, MYO5A, NEO1, SUPT16H, OCRL

Column: Table_7.xlsx-hsa-miR-619-5p-425_Validated_target_genes_of_hsa-miR-619-5p_in_miRTarbase
Caption: microRNAs that have the greatest number of validated ASD risk gene targets (Table 1, **Supplementary Materials 7**)  Click here for additional data file
Genes (420): NKAP, MED18, PGK1, NUP98, IPO9, CBX5, DPP9, MTDH, MTMR9, HMGB1, HRH1, ANKS4B, SF3B3, TBXA2R, YY1, ZNF878, POLR3F, STX4, SLC6A4, GATAD1, ARGFX, GTF2IRD2B, SDHAF1, LIX1L, CEP104, ANO7, SLC35F6, ZNF665, HOOK3, TRAF3IP2, CALCOCO2, COL9A2, KPNA6, ZNF48, SLC30A2, PHF5A, NMNAT1, STRIP2, ULBP3, MOGAT1, EPG5, CREB1, DUSP18, FOXRED2, PRXL2A, THAP1, ABHD18, SLC44A4, SIRAL2, SPEM1, SEC14L4, XPNPEP3, GADL1, CEP72, TNRC6B, OCIAD1, GTF2H3, TMEM120B, A4GALT, CNGA2, LRRC58, TPMT, FANCA, MRPS10, VPS53, TXNL4A, RNF19B, BKGD, AGMAT, TENT5B, EMC1, KCND3, CCDC125, TRIM4, PTPN4, APOLD1, PRPF4, FOXK1, WFDC6, ALDOA, SLC25A33, WWC1, GABPB1, CEP135, EMC7, EFCAB11, ILF3, F9, SGTB, MACF1, CCDC198, ABHD12, ZNF707, CLDN19, RGS6, MPPE1, SP2, SLC28A1, TIAL1, SRGAP2, CNNM4, CCL5, ZNF7, AGO4, THOC5, CRCP, LIAS, ASB8, SH3BP5, FBXO47, HIP1, UACA, TXK, LETM2, ZNF578, SLC12A6, GPRIN3, PPP1R16B, WDR53, DCPH1, YIPF4, FOXO3, AIFM2, TRPC4AP, DSTYK, ZNF526, CFAP68, COMTD1, QRFPR, DNAAF10, CLPX, GRM6, RAB11FIP4, AKIRIN1, C1orf50, ZNF460, ZNF623, MOB3A, HS3ST1, ARLN, ZNF257, PEX26, DNAL1, BTG2, KIF6, ZNF689, ZNF563, C17orf75, DHX40, LNPK, METTL8, CIAO1, CTSA, ZNF347, CNKSR3, SLC25A15, AP1M1, F2RL3, FAAP24, TMEM127, CYP1B1, PNRC1, MIMS1, RNF34, ZNF554, IL6R, CEP78, LDHD, RBL1, GOLGA2, UBE2V2, MAN2B2, POPDC1, DNAJC10, THSD4, PDHB, TIMM10, TIPE1, FFAR4, CPT1A, TRIM58, KIAA1549, CDIPT, GTF2IRD2, RPS6KA4, LIMD1, KCTD21, MRPL37, PCP4L1, EIF4E, BCAS4, TENT4B, RAB21, ZFP14, PCGF3, ACOX1, GPAT4, PLPBP, PLA2G12A, TXNRD2, ACOT9, CYP27C1, TREM1, DHODH, POLQ, TTC4, CXorf38, RABGAP1L, HOXB6, VDAC2, TRIM74, MYPN, SLC43A3, CAPZA2, NEK8, NT5C2, F2RL1, SLC7A11, RMND1, RAB42, LY6G5B, TRPM1, MFN1, ACAP2, GJC1, XTBD1, PLAA, CTC1, PHB2, CYB5A, SENP8, SLC2A8, VPS26C, CD28, FIG4, PGBD4, RBM3, ASB16, MTHFD2, BHMT2, BCL2L2, SHROOM3, TRIM65, SUGP1, SERF2, CALHM5, MPLKIP, WRN, NME6, SURF6, POLL, MICA, SANBR, FXN, HYCC2, SAV1, PTGIS, AGO2, RAB4A, TTLL12, TBL1XR1, GPR155, GARIN1A, NEGR1, GPR137B, ZBTB25, RNF216, ORAI2, LRRD1, ANKRD62, GNB5, PPM1F, CCDC30, ZNF275, CACYBP, STX17, TLR7, ARHGEF39, SYNJ2BP, UBE2B, COX19, CERS4, ASH2L, TRIM72, ABCG8, GTPBP2, PCNX2, PIGO, HMGN5, BMPR1A, ZNF785, THEM4, TRIOBP, HSPA4L, TAOK1, ZNF682, SLC25A37, UBXN2A, TMBIM4, CHST6, SLC1A5, MINDY2, DDI2, APEX2, ZNF865, EIF2B2, CSNK1E, RPL14, MBD1, LCTL, IMP4, ABI2, SLC7A5, SLC35E2B, RBM20, EMC3, ZNF70, SNIP1, TSLIG2, AGO3, FOS, SEPTIN14, ELOC, IFNLR1, TTF2, USP15, GRWD1, ZDHHC15, MKI67, MYLK3, FHDC1, ACSBG1, SERINC1, MOCS3, ESR2, PARD3, TSPAN6, PDE4C, RTN2, UBOX5, ZBTB38, NUGGC, ZNF708, ATCAY, RFK, GK5, POLM, MTRFR, GJD3, ZNF446, ICA1L, TRIM73, PRPF38A, MRI1, SBNO1, GMEB1, KCNK6, PDCD4, WDR97, ZMAT3, POLR3A, GTF2H2C, SEPTIN6, TASL, SAMD8, RESF1, RBM41, KDSR, KCNMB1, NCAPG2, SPRING1, SELENOI, TMOD3, TLCD2, IFIT3, AHI1, WSB1, HSPE1-MOB4, CRY2, PLAAT3, ZNF85, MAPKAPK5, RNF152, CRISPLD2, MFSD2A, IRAK4, DCTN6, CCS, WDR73, CYCS, ZNF626, SLFN13, C11orf98, KRAS, AJAP1, MOB4, LRIF1, RFC2, ADO, H2AC8, KIF3A, TYRO3, THAP6, PRIM1, PER1, POC1A, SYNPO2L, TPST2, DNAJB4, N4BP2L2, RPL7L1, DCBLD2, PIK3C2B, MYO1F, TNIP3, ECHDC3, GGA2, ISCA2, IVD, C15orf40

Column: Table_7.xlsx-hsa-miR-619-5p-24_Autism_risk_genes_in_brain
Caption: microRNAs that have the greatest number of validated ASD risk gene targets (Table 1, **Supplementary Materials 7**)  Click here for additional data file
Genes (24): SLC7A5, KCND3, TRPM1, NEGR1, ESR2, AHI1, MBD1, LNPK, TNRC6B, PER1, TBL1XR1, USP15, AGO4, FXN, YY1, EIF4E, TAOK1, AGO2, CEP135, POLR3A, SLC6A4, CSNK1E, AGO3, ZNF626
